Paper: PMC3464239
Source: Rummagene, which extracts columns of genes from supplementary tables. Genes are given as human symbols even where the study used another organism, and not in the table's order.

Column: pone.0046207.s007.doc-0-Analyte
Caption: of all markers can be found in the online supplement (Table S2, S3, S4, **S5**)  a) Serum mediators analysed by Luminex; b) Serum mediators analysed by other assays. (DOC)  Click here for additional data file
Genes (18): EGF IL13 TNFRSF1A CCL2 IL7 CXCL10 MPO CCL5 CXCL11 CXCL9 IL15 IFNG TNF MMP9 TNFRSF1B ICAM1 IL2 MMP2
